Paper: PMC10262980
Source: Rummagene, which extracts columns of genes from supplementary tables. Genes are given as human symbols even where the study used another organism, and not in the table's order.

Column: NIHMS1793749-supplement-6.pdf-0-TP53; NIHMS1793749-supplement-6.pdf-0-TP53_1; NIHMS1793749-supplement-6.pdf-0-TP53_2; NIHMS1793749-supplement-6.pdf-0-TP53_3
Caption: with WNT pathway mutations versus 7% among individuals without a mutation (p < 0.001, **Supplementary Fig. 4**)
Genes (27): ATRX CCND2 BRCA1 RNF43 CDKN2A AKT1 FANCD2 FANCA AR CHEK2 PIK3CA PTEN PALB2 RB1 CTNNB1 NBN CCND3 CCND1 RAD51 PIK3CB MRE11 APC TSC2 BRCA2 ATM TSC1 PIK3R1

Column: NIHMS1793749-supplement-22.pdf-3-ABL1
Genes (21): AKT1 AXL ASXL1 AR ATRX AXIN1 ATR ATM APC BAP1 ALOX12B ARFRP1 ARAF ALK AURKB AKT3 ARID1A AURKA AMER1 ACVR1B AKT2

Column: NIHMS1793749-supplement-22.pdf-3-BRAF
Genes (21): BRD4 BRIP1 CBL CCND3 CCND2 CARD11 CD70 CD79A CBFB CALR BTG1 CCNE1 CCND1 BTK BRCA2 CD22 CASP8 BTG2 EMSY BRCA1 CD274

Column: NIHMS1793749-supplement-22.pdf-3-CDKN1A
Genes (21): CDKN2C CRKL CYP17A1 CHEK1 CREBBP CIC CTNNB1 CDKN2A CDKN1B CHEK2 CUL4A CTCF CDKN2B CSF3R DDR1 CXCR4 CSF1R DAXX CEBPA CUL3 CTNNA1

Column: NIHMS1793749-supplement-22.pdf-3-EPHA3
Genes (21): EPHB4 TENT5C FANCC FANCG ERBB4 ESR1 FBXW7 ERG EPHB1 FGF12 FAS FANCA ERRFI1 FGF10 FANCL ERCC4 EZH2 ERBB3 FGF14 ERBB2 FGF19

Column: NIHMS1793749-supplement-22.pdf-3-FGFR4
Genes (21): GNA13 GABRA6 FLT3 GID4 GRM3 HDAC1 GNA11 GATA4 HNF1A GATA6 HGF FOXL2 GATA3 FLCN H3-3A GSK3B GNAS FH FUBP1 FLT1 GNAQ

Column: NIHMS1793749-supplement-22.pdf-3-IKZF1
Genes (21): JAK1 KDM5A IRS2 IRF4 KEL KMT2A KLHL6 KDM6A KMT2D LYN JAK2 LTK KEAP1 KDR JAK3 JUN KIT KRAS INPP4B IRF2 KDM5C

Column: NIHMS1793749-supplement-22.pdf-3-MCL1
Genes (21): MSH2 MRE11 MYCL MED12 MEF2B MSH6 MLH1 MET MTAP MYC MPL MDM4 MDM2 MUTYH MITF MEN1 MTOR MERTK MSH3 MKNK1 MST1R

Column: NIHMS1793749-supplement-22.pdf-3-NKX2-1
Genes (21): NTRK1 NPM1 NOTCH2 PDCD1LG2 NRAS NTRK2 PDGFRB NT5C2 PDCD1 NTRK3 PARP2 PARP1 PRKN PALB2 PDGFRA NOTCH1 P2RY8 PARP3 PAX5 NOTCH3 PBRM1

Column: NIHMS1793749-supplement-22.pdf-3-PMS2
Genes (21): PRKAR1A RAD21 RAD52 PPARG PTPRO PRDM1 QKI PTEN PRKCI PTPN11 PTCH1 RAD51 POLD1 POLE RAD51B RAC1 RAD51D RAD54L PPP2R2A PPP2R1A RAD51C

Column: NIHMS1793749-supplement-22.pdf-3-RNF43
Genes (21): SMARCB1 SNCAIP SMAD4 SMARCA4 ROS1 SDHB SDHA SDHC SPOP RPTOR SGK1 SDHD SMO SPEN SF3B1 SOX9 SMAD2 SRC SOX2 SOCS1 SETD2

Column: NIHMS1793749-supplement-22.pdf-3-TET2
Genes (18): TYRO3 U2AF1 WT1 TIPARP TNFAIP3 TNFRSF14 TSC2 XPO1 VHL XRCC2 NSD3 ZNF217 TP53 TGFBR2 TSC1 ZNF703 NSD2 VEGFA

Column: NIHMS1793749-supplement-22.pdf-4-BARD1
Genes (6): BCL2L2 BCOR BCORL1 BCL2L1 BCL6 BCL2

Column: NIHMS1793749-supplement-22.pdf-4-CD79B
Genes (6): CDC73 CDH1 CDK6 CDK4 CDK8 CDK12

Column: NIHMS1793749-supplement-22.pdf-4-DDR2
Genes (6): DNMT3A EED EP300 DIS3 EGFR DOT1L

Column: NIHMS1793749-supplement-22.pdf-4-FGF23
Genes (6): FGFR1 FGF3 FGFR3 FGF6 FGFR2 FGF4

Column: NIHMS1793749-supplement-22.pdf-4-HRAS
Genes (6): IDH1 IGF1R IKBKE ID3 HSD3B1 IDH2

Column: NIHMS1793749-supplement-22.pdf-4-MAF
Genes (6): MAP2K2 MAP3K13 MAPK1 MAP2K4 MAP2K1 MAP3K1

Column: NIHMS1793749-supplement-22.pdf-4-MYCN
Genes (6): NF2 NBN MYD88 NFE2L2 NFKBIA NF1

Column: NIHMS1793749-supplement-22.pdf-4-PDK1
Genes (6): PIK3R1 PIK3CB PIM1 PIK3CA PIK3C2G PIK3C2B

Column: NIHMS1793749-supplement-22.pdf-4-RAF1
Genes (6): RICTOR RB1 REL RBM10 RARA RET

Column: NIHMS1793749-supplement-22.pdf-4-STAG2
Genes (6): TBX3 SUFU STK11 STAT3 TEK SYK

Column: NIHMS1793749-supplement-22.pdf-9-Genes
Genes (12): AKT3 ARID1A ALOX12B AR ABL1 AKT1 AKT2 AMER1 ARFRP1 APC ARAF ACVR1B

Column: NIHMS1793749-supplement-22.pdf-10-Unnamed_0
Genes (51): CD274 CBL CASP8 ATR CD70 EMSY BARD1 CDK4 CD79A CD74 AXIN1 BCL2L1 CDK6 BCR ATM CDKN2A ASXL1 BRCA1 CBFB AURKB CDC73 BCOR BCL2L2 CD22 BTG1 BTG2 BRD4 BRIP1 BRAF CDKN2B BCL2 CCND2 CDK8 CDH1 BRCA2 BCORL1 CCND1 BAP1 CDKN1A CDK12 AXL CD79B ATRX BTK BCL6 CCND3 CDKN1B CARD11 CALR CCNE1 AURKA

Column: NIHMS1793749-supplement-22.pdf-11-Unnamed_0
Genes (52): DIS3 EED DDR1 ESR1 ERCC4 CTCF CIC ERG CHEK1 FANCG EWSR1 FGF14 FGF19 CYP17A1 CSF1R FGF12 CUL3 FANCC ERBB4 EP300 ERBB3 FANCL CHEK2 TENT5C FGF10 CRKL CTNNA1 FANCA EGFR ETV4 CXCR4 DOT1L CEBPA DNMT3A DDR2 ETV5 ETV6 CSF3R EPHB1 FAS CTNNB1 CDKN2C EPHA3 EZH2 EPHB4 DAXX EZR FBXW7 ERRFI1 ERBB2 CUL4A CREBBP

Column: NIHMS1793749-supplement-22.pdf-12-Unnamed_0
Genes (51): ID3 JAK3 GRM3 GNAQ IKBKE GID4 HDAC1 KDR IGF1R HSD3B1 GSK3B GABRA6 HRAS KDM5A IRF2 FGF6 FOXL2 FGF4 KDM5C KEAP1 IRS2 IRF4 FGF3 FGFR4 HNF1A KDM6A GATA3 HGF FGFR3 JAK2 H3-3A JUN KEL GNAS FH INPP4B GNA11 FGFR1 FGF23 FGFR2 GNA13 GATA4 FLCN JAK1 IDH1 IKZF1 FUBP1 FLT3 GATA6 IDH2 FLT1

Column: NIHMS1793749-supplement-22.pdf-13-Unnamed_0
Genes (50): MITF MYB NTRK1 LTK NOTCH2 LYN MTOR MRE11 MKNK1 MDM2 MST1R MTAP MAP2K2 MLH1 MSH6 MYC MUTYH MEN1 NF2 NOTCH1 MET NRAS NKX2-1 NBN MED12 MYD88 MPL NF1 MCL1 NFKBIA MSH3 NOTCH3 KLHL6 NT5C2 KIT MEF2B MYCL NFE2L2 MSH2 MAP3K1 NPM1 MAP2K4 MAF KRAS MDM4 MERTK MAPK1 MAP2K1 MYCN MAP3K13

Column: NIHMS1793749-supplement-22.pdf-14-Unnamed_0
Genes (50): RAD51D PTPN11 PIK3R1 PALB2 PIK3CB RAC1 PRKN PAX5 RET PARP3 RARA PIK3C2B RAD51C POLD1 PPARG REL RAF1 RAD51B PDGFRB PRDM1 PDCD1 RAD21 POLE PDGFRA PDK1 PPP2R1A PPP2R2A NTRK2 P2RY8 NTRK3 PMS2 PIM1 RBM10 PIK3CA PTCH1 PARP2 PARP1 PTEN RB1 PRKCI RAD52 PBRM1 PRKAR1A NUTM1 PDCD1LG2 QKI RAD54L PIK3C2G RAD51 PTPRO

Column: NIHMS1793749-supplement-22.pdf-15-Unnamed_0
Genes (50): XPO1 RICTOR TMPRSS2 TSC1 SMO STAT3 SYK TIPARP TBX3 VHL TEK ROS1 NSD3 STAG2 SDHC SMAD4 SOCS1 SMAD2 TET2 TYRO3 SDC4 RSPO2 SDHD TP53 SNCAIP SMARCA4 SLC34A2 TNFRSF14 WT1 SDHB VEGFA TNFAIP3 SRC TGFBR2 RNF43 SUFU SETD2 SOX9 SOX2 TSC2 SF3B1 SPEN SPOP SDHA RPTOR STK11 SGK1 U2AF1 NSD2 SMARCB1

Column: NIHMS1793749-supplement-22.pdf-24-Gene_and_variant_as_relevant
Genes (9): AKT1 EGFR CCND1 CDKN2B ERBB2 BCL2L1 CDKN2A IGF1R FGFR1

Column: NIHMS1793749-supplement-22.pdf-26-Gene_or
Genes (8): MET FGFR2 EGFR ERBB2 KRAS PIK3CA BRAF ALK

Column: NIHMS1793749-supplement-22.pdf-45-Unnamed_1
Genes (6): KRAS ERBB2 PIK3CA BRCA1 CDKN2A CDKN2B
